Paper: PMC7224571
Source: Rummagene, which extracts columns of genes from supplementary tables. Genes are given as human symbols even where the study used another organism, and not in the table's order.

Column: pgen.1008754.s023.xlsx-Sheet1-Unnamed_1
Caption: and PCDHGA6 were higher in FSHD-Hi, while PCDHGB4 and PCDHGB5 were higher in FSHD-Lo (**S4 Table**)  Differentially expressed genes between FSHD-Hi and FSHD-Lo.Differentially expressed genes between all nuclei in FSHD-Hi and FSHD-Lo. log2FC is shown for average expression of FSHD-Hi vs FSHD-Lo. Percent of nuclei expressing the given gene in each population is indicated in Percent_FSHD-Hi and Percent_FSHD-Lo. Average expression of the gene in each population is calculated from Seurat (Methods).(XLSX)  Click here for additional data file
Genes (1316): CDCA5 SUOX GARIN5A NOTCH3 PTGDS PNO1 CDNF HAUS2 ADAMTSL2 CFAP20DC MAP6 EXPH5 CCDC88C GINS1 ECM1 PDGFRB RUMY2 TOP6BL CKAP2L CDK15 C3orf38 SLC4A8 NDP CFAP20 DTYMK DENND5B CHCHD3 CRACR2B FANCF POLA2 TUBA1C PTPN4 DNAAF10 MNAT1 MPP7 MYL10 NOG PRPF4 DDTL VXN CKS1B TRIM48 FOXM1 USP28 RAMAC PTTG1 CCDC102A CCNE2 NOLC1 ARL9 ZFP82 DPPA3 SOX8 STEAP4 LRRCC1 RNFT2 MMS22L DHRS12 ZNF461 ZNF599 HUS1 LIPT2 FDX2 DCAF4L1 GPN2 FRZB ERI1 ESRP2 PRAMEF2 TBC1D8 ST8SIA4 YEATS4 TTK PCDHGB5 ZNF92 ZNF8 OAS3 MCM3 TCEANC2 FLRT3 HMGN5 GLB1L NDC80 SDHAF3 IFT22 TIMELESS CLSPN ARHGDIB DPT ZNF559 ANK1 IFT56 HAUS5 ZNF367 PPP1R3B SHLD3 SATL1 ZNF844 ARG2 GTF2B LIN52 HMGB3 IQGAP3 SPA17 CPA4 CYRIA CDK1 SLBP PBK CENPW TMSB15A H2AC20 MYCN C1orf174 GSG1 GLRB KIF5A SOD3 ATG9B CCNB2 RPP14 PCSK1 KIAA1586 CDCA2 RACGAP1 CENPU CSRP3 POLH RMND1 LIMS2 FRAT2 HS3ST5 CCDC134 PLAU KRT18 ELMOD1 NUP210L PRAMEF15 TRIM59 KIF11 DHX8 MYCBP H2BC18 PEDS1-UBE2V1 SLC34A2 SRSF12 SRGAP2C SIAH1 SNAPIN PRELP MMP14 COL1A1 COL7A1 CBR3 S100A10 LYRM9 DEPDC5 VIPAS39 GADD45G SMN2 GALNT17 SGO2 ZNF350 POLE2 UBE2C LYPD1 ARHGAP11A CHAF1A PKP1 JMJD7 SP100 ZDHHC23 HCST HMMR GGH KIF2C PTPRJ RDH5 GATC MMD POSTN FSBP SLC7A11 DUSP19 RCAN2 DPH6 SALL2 GSTA4 TPX2 MSTN PPFIBP2 KCNF1 LRRTM2 COQ2 RLF FAM110A C1orf50 RESF1 CSPG5 MYBL2 SINHCAF XTBD1 KIF15 CENPV TEDC1 TOE1 RAB40A HPRT1 MED30 KBTBD6 YRDC CCSAP STIL MAD2L2 SHC2 SNRNP25 ZNF222 UNG PRAMEF7 ZNF689 ASPM E2F2 DUXB PLEKHG4B DTD1 FRAS1 TPD52 BRCA1 ATAD2 DSN1 RPIA DHRS3 TUBA4B PRAMEF19 SPINT2 KHDC1L CCNB1 JCAD ZBTB10 RMI2 IFIT1 CLCN5 C3 AMPD3 CCNJL KIF18B MISP MED26 ZNF280B PCNA KNL1 TIPE1 FAM149B1 TMEM25 NOL9 TTC9 CEP85 TRIM49B ZNF555 DNAJC6 MYO5B PRPF18 TRAF6 FEN1 DDIAS CDCA3 DAAM2 FAM111B ZNF274 GAP43 RNASEH2A SPIN3 ZNF256 NCAPG2 CDK11B CSRP2 UMAD1 SMC2 VEPH1 KLF3 SMYD5 ZNF365 CDC45 TTC5 UCK2 UBE2T EML2 USP29 ZNF185 WRNIP1 VN1R1 RAB30 RFC5 SLC44A3 CAMK2N2 PGBD2 PRAMEF1 ARGFX TLL2 CAVIN2 DTD2 EMILIN1 ZNF548 CAV3 IL17D ERCC6L KLB LYN CPHXL MFSD6 MAPRE2 CDKN2D TYMS NPIPB3 ZNF586 BRPF1 SPAG5 CDC42SE2 PPP6C ZNF439 ZNF774 ZNF169 SPC24 MYOD1 TIMM10 ISCA1 PAX9 TRIM51 HOXB4 TIGD3 PFKFB4 EPPK1 CXCL2 YOD1 CHRDL2 RRAS2 SLC6A17 ANLN NUSAP1 RNGTT DBNDD1 SKP2 MMACHC VTA1 USF1 PNPLA5 PGM5 CYP27B1 NANP E2F1 TFDP2 PBLD LIN37 TTC23 CENPQ TRIM61 MASTL CBX1 BCCIP MCM10 MCM6 GRIN2B CDK2 ST8SIA5 KIF4A AKAP7 ZNF34 COG8 BLM IL20RB CAMK1 GPBAR1 ATP6V0E2 LYNX1 TROAP FRMD3 CFAP92 KPNA2 ZNF829 SLC26A4 MFNG PBX3 PALM FOXC1 CBS PDE1A VGLL2 KIFC1 PODXL GLRX5 LAMA1 CENPN SMCR8 CTH ANP32E POMZP3 PLEKHG7 PRAMEF14 SYNJ1 PDGFRL LYPD6B MECOM CH25H NECAB1 CDCA7 CENPH CDC6 FGD6 ZNF296 DHX35 STXBP6 NEIL3 SH3GL1 CDKN3 TIMM29 SEMA3A SDCBP2 TRMT61A EML6 FUCA1 RAD51D VPS72 VAMP5 ZNF879 ILF2 RAB6B CNST MARVELD2 ORC1 NT5M GRAMD1B SLC6A16 FAM184A CCNA1 MID1 SAFB2 SYT1 KIF20B DUSP16 PRAMEF20 GPRC5A ZKSCAN2 HKDC1 MAP1LC3B2 NKAIN4 ATG3 CRADD SNRPE PEX39 APOE MCHR1 TUBA1B MYBPC1 KMT2D DDX52 RANBP1 CPEB3 CSTF1 PRAMEF27 MAGIX GPD1L COL6A3 MBD3L2 AGK RARB DOK7 TRPV4 ZSCAN31 B3GNT7 ZNF540 SFRP4 OARD1 CENPE TMCC3 APOA1 CRKL ALPG BNC1 H2AZ2 DSCC1 CD160 SVIP ZKSCAN4 FBXO5 PRORP PRAMEF12 RGPD1 HNRNPCL1 CENPI RUMY3 HSDL1 PDSS1 VCF1 SKA1 ABCB9 RARRES1 MIS18A CYFIP2 NCAPH TSPAN12 PHF19 AK5 ATXN7L1 ACKR4 PTN ANXA3 C8orf33 MYOCD PACRG CCNE1 MFSD2A LANCL2 DIAPH3 CCND2 FGF13 SLC24A2 ZNF678 ADAM33 HMGB2 NMRK2 CTSV ZXDB C18orf54 ZNF132 DCLRE1B SMIM5 VAMP8 PRAMEF18 FBXO27 SLFN12 CCDC112 ARHGEF11 CRPPA CNOT7 TREX1 BCKDK NR2C2AP KLHL40 GNA14 LRRC2 MEST ITGA8 DUS4L PPP1R14C PARD6A ARMCX5 SLC40A1 POLR1E NBPF26 ARHGAP9 TELO2 CYYR1 RHEB PALS1 MRPS12 NUF2 FOSL1 COX19 ETS2 LYPD6 TREX2 IRX5 OXSM PPP1R3C BIRC5 HTR7 HEYL MYMX TMEM154 CENPL PTGS2 FAM169A BRAP MARS2 ZNF684 SPC25 PIPOX ATE1 SYNE2 TRMT5 AKAP17A RBM24 POLR3F NKX3-2 IRAK1BP1 ATL1 ZBTB2 FAF1 MAMSTR RSPH9 RNF180 PRC1 PCOLCE CCDC43 RAD54B CUL2 DEK RAP2A CCDC144A YPEL5 STAMBPL1 EPS15L1 OLFM2 FSD1 NATD1 CGN TMLHE TINCR CCDC97 ITIH4 RBM43 DOP1A C4orf46 FN1 AURKB HNRNPCL4 GMNN MPND SCARF2 PGAM1 DCPS CD24 MTFR2 CENPF ZNF875 TIAM1 GNL3L SH2D6 SLMAP SKA3 LRRN1 ICOSLG RBM45 SCLT1 PABIR1 DTL ZNF286A TWNK FRMD5 DKKL1 ZNF223 XDH TRIM49 RNF125 DHFR MSANTD4 GPS2 ARC GEN1 TMEM62 ASPNAT CFAP95 CCDC18 GIPC2 CXCL8 DEPDC1B DOCK9 EBF3 TFB1M PAPLN BCL9L ZNF20 ZSCAN5C MYBPC2 CEP55 PRAMEF6 HMGN2 GPR68 RAET1L ZNF630 COL5A3 DNAJC27 CC2D2A RGS5 CACNA1E SFRP5 BORA DLGAP5 MSANTD3-TMEFF1 C18orf21 LBH RPL39L AKIRIN2 GCSH PIEZO2 ASMTL TRIM43B SLC29A1 TARS2 PRTFDC1 ABT1 ZFP3 SATB2 ZNF852 WFDC1 PM20D2 SLC6A15 PNP TPRX1 ZBTB18 VMA22 ZNF793 FRMD4B SFXN2 MNS1 TCF12 CDH6 UBE2S EPS8L1 CDO1 TMSB15B COL3A1 CSNK1G1 PDSS2 EGFLAM TNFRSF4 SCG2 HOXA7 KALRN COTL1 RNF144B C4orf33 TOP3A APOM HMCN2 ZFAND2A MCUB DMKN CD163 RRAD CD99 ACTA1 ZNF544 TPD52L1 KIF18A BOLA2B PHLDB1 SLC68A1 TRIM49D2 TAF4B EAF1 DEPDC1 ADA2 MND1 SLC2A9 HK2 PANX2 PGGHG MT1M TTC12 FILIP1L GNG2 C12orf60 PLD6 LTV1 DBR1 CDT1 PAFAH2 ZSWIM3 PLEKHM3 CASK NSL1 CABP4 ITGB3BP ZNF549 NPPA COL22A1 AMOT SH2D4A COL6A2 CAMKMT H4C3 CHEK1 SEMA6A KDM4D ATOH8 HAS3 CCDC148 LCE3A ZNF880 TM4SF20 BMP8B EXO1 HMGXB4 WDR70 ADAMTSL4 LSM3 HDIP1 SERPINB9 TTC38 ZBED1 UPF3B ZFAND5 TP53RK SMNDC1 CLDN5 BUB1 CEP128 H2AC25 SLC6A13 IMPG2 DNAJC8 USP12 SUSD1 PLK4 TFAP2C CCNO CST6 CTSH NEK2 WNT2B CDC25C KIF23 PDK3 CA5B FARP1 STK26 FGL2 TACC3 LSM14A ZNF101 SLC25A20 MYH1 FAM227B RTKN2 ZNF534 MOSPD1 ZBTB6 TNFRSF1B TCP11L1 VASH2 MAST3 KIRREL3 TIGD2 ACVR1C INHBE KCNQ1 SV2A NOL12 PTRHD1 EDIL3 ELOVL3 ZNF77 MYEF2 PATZ1 GPRASP3 MED29 TMPO TRIM11 MSL2 DUXA CAB39L H1-4 CIP2A GTPBP8 WDTC1 SAPCD2 ATG10 PCDHGB4 NDUFA8 MRM3 SLC25A15 MCM8 PURB TRIM39 ENPP2 RNF25 ADIRF BOLA2 ZNF639 CXADR H2AX SPP1 ZNF433 HIC2 ATXN7L3B AOC2 FAM185A A2M RFPL4AL1 RFC3 LZIC SH3BP5L NCEH1 MAGEE1 TRPV3 RRM2 DGCR6 TLNRD1 KLF17 TGFB1 ZNF227 GPR157 ZFYVE21 LEAP2 NPIPB4 BEST1 ZNF813 AKAP19 FAM151A RTN4IP1 POLQ KIF3C ANKDD1B OXSR1 EN2 EID3 ZSCAN4 ENY2 CENPO ESPL1 TRIM43 TMEM221 RASGRF2 ZNF888 HAUS1 GPR3 PDRG1 GPATCH11 PPP1R3D ZNF551 RBAK PLK1 PDCD2L METTL18 POLR1G DHRSX CYP2E1 RRP1B NCAPG HJURP GPRASP2 PRAMEF25 TNFSF4 WASHC3 RPA1 BEND3 MT-ATP8 TCF19 RFPL1 STMN1 SDSL APOBEC3B ATG16L1 MAP1LC3C PRAMEF4 NUDT15 OIP5 IER5L PLAAT4 SGO1 RFPL2 CCDC90B APOBEC3A RAB6C CCT6B CDKN2C PNRC2 PSTK MYO1G CREBRF STMN2 HSPA2 MAD2L1 MCC TTC27 RASSF2 ZNF730 NHLH1 TRIM71 GLI2 C1orf198 LIN54 CGNL1 GPRIN3 AMD1 RRM1 LRR1 PSRC1 PRPS2 PRAMEF13 CWF19L2 PRIM1 SACK1D RBKS DHODH GPRASP1 ANO1 PTGIS TRMT10B POLR3GL SGTB EEF2KMT MARCKSL1 APOC1 RIPOR2 SPDL1 TUBB4B RBP7 GINS3 OXCT1 TIMM23B CEP70 HMGN4 LDHC ZNF280A RASL11A RAD51 VNN1 REPS2 ZNF177 PCLAF PAAF1 ARHGAP45 PEX12 RHOBTB1 CALCRL TMEM35A PIMREG HIBADH PKHD1 KCND2 COL10A1 GINS2 C21orf91 ADAM19 RCSD1 RFK METTL6 CCDC73 GCNT3 RGS16 CCDC86 PRAMEF8 APOO NEURL1B OSR2 ADAT1 ZNF225 MOXD1 TOP2A ADAT3 CENPM F8 LAMA4 CRMP1 TMEFF2 CENPA DENND6B LMNB2 CACNB4 CAND2 MAK PCDHGA6 GOT2 PIGY VMO1 FAM228B ATXN1L DMC1 PITX3 MPP4 ABCG2 SPTBN5 RFPL4A PLXDC1 ASPHD2 TIPIN WDCP ZNF705G CRHBP GCNT1 SCO1 LIPG ABAT PRPF38A SHMT1 WBP11 PRR11 TOX ZSCAN5B DUOX1 LPAR4 TRIM7 CHN1 ZNF416 MVB12B CMIP NUBPL NABP2 FAM86B2 BEX2 GRAMD2B IL7R PRAMEF5 AAMDC PRAMEF9 UHMK1 ZNRF2 SELPLG TOPORS FAM124A MRPL22 MKI67 ZNF486 LEUTX MT1X PEG10 TIGD7 EXOG SMC4 PSKH1 FMOD NSD2 NRAP TRIP13 ZSCAN2 ZNF565 FBXO28 C1QTNF2 COL6A1 ZNF35 RPA3 ZNF649 SKA2 RCL1 IL34 CKAP2 KRTAP2-2 PKIA FAM24B MMEL1 CELF2 ZSCAN12 ZNF776 MRPS11 MZT1 CTDP1 AUNIP JADE3 KIF14 LRRC4 GAL RCAN3 EZH2 LAMC2 PCDH10 TAF5 TRDMT1 ADGRE2 KDM3B PLXNB3 RBL1 ZNF658 HSPA14 PRAMEF11 MFAP5 FGD4 KIF20A CDCA8 BRIP1 TK1 SLC45A4 PRDM16 DLL3 MTMR1 FNDC1 HAUS8 AK4 DPH2 STARD8 PDGFRA TAF1A NCAPD2 STS MRM2 EFR3B RPS6KA5 RNF111 RUBCNL NUP35 MCF2 CATSPERT MED21 H2AZ1 KRT31 MIPOL1 SLC6A9 PRR5 GPANK1 KCNJ8 STAMBP GLYCTK ESCO2 RNF5 COL16A1 SHCBP1 FBLN2 TBC1D12 GDNF TAF9B TCEANC SPG21 COPS3 GTSE1 FAM222A ZNF705A ZNF596 GAD1 TUBD1 ADPRH SALL1 MRAP SLC25A10 THAP8 ZNF718 ENOX1 STK35 CFAP68 EXOSC9 OXNAD1 SUMO1 RFC4 CAMK2B TC2N GCDH RUVBL2 TADA1 THAP1 SRSF8 ZNF442 TRIM60 SPX CADM4 JPT1 GALM PFDN1 CA4 YWHAH TUSC2 INTS9 C2orf42 COL18A1 CDKN1C SECTM1 SMARCD2 DLL1 LAD1 JAK3 TRIM49D1 IPO11 MMP1 PYCR3 SGF29 OSTF1 MSH2 KCNMB4 UBXN7 NBPF3 KNSTRN FGF7 LIAS POP7 WDR43 ZMYM1 USP6NL PRKAG2 USP18 ZFAND4 MAK16 ARHGAP6 ACOT4 CDC20 CAPN11 ZFP64 UTP23 B3GALT2 CTTNBP2NL SPATA6 TPGS2 ADHFE1 LY6G6C WWC2 CHD1 BUB1B ACAA2 CKS2 EFHD2 UBE2F STON2 IGFLR1 METTL27 TRAIP MLIP HOXA11 PDLIM1 PRPS1 MELK CTNNBIP1 CCNA2 ZNF70 TESK2 ZNHIT6 AURKA RIGI RAD21 DOCK2 TMEM106C ZWINT MED27 CBY1 HOXC13 CBX5 ZNF174 ARL6IP1 TCF3

Column: pgen.1008754.s024.xlsx-Sheet1-Unnamed_2
Caption: 16 homeobox genes, many of which are important in embryogenesis including several HOX genes (**S5 Table**)  Transcription factors and cofactors differentially expressed between FSHD-Hi and FSHD-Lo.(XLSX)  Click here for additional data file
Genes (233): RBL1 NHLH1 AURKB PRDM16 SATB2 ZNF689 CASK H2AZ1 CTNNBIP1 ZKSCAN2 ZNF555 NKX3-2 PATZ1 RLF ZSCAN5B PNRC2 ZKSCAN4 ZFP82 ITGB3BP THAP8 MECOM ZNF225 ZNF177 ZNF34 ZNF596 FOXM1 RAD21 ZNF705G ZNF730 ZNF793 MYCBP RARB GMNN PDLIM1 ZNF844 HMGB2 ZNF852 TAF9B CCNA2 BRIP1 RUVBL2 ATAD2 PAX9 ZBTB2 TCF12 TPRX1 ZNF70 RNF111 ZNF280B PITX3 ZNF101 ZBTB18 ZFP64 RBAK TFAP2C HMGB3 ZNF534 TCF3 MYOD1 KDM4D CTDP1 ZNF286A VGLL2 ZNF20 ZNF544 MNAT1 ZNF280A KLF3 CTH ZNF549 TADA1 ZNF880 ZNF718 BEND3 ZNF169 ZNF678 ZNF77 CSRP3 MAK ZNF442 ZNF639 ZNF630 ZSCAN12 MED21 ZBTB6 ZNF875 MED27 ZBTB10 SP100 MAD2L2 ZNF367 PBX3 SFRP4 TRAF6 ZNF879 NSD2 ZNF227 HOXC13 EAF1 ZNF565 ZNF8 KLF17 BNC1 DEK EID3 TFDP2 ZBED1 LIN54 CCNA1 ZNF223 ZNF350 ILF2 PURB ZNF559 HOXA7 ZNF35 ZNF776 POLR3F MED29 KMT2D MYBL2 MED26 USF1 CBX5 ZNF296 TCF19 WDTC1 THAP1 SUMO1 ZNF439 EN2 MBD3L2 TRIP13 GTF2B HMGXB4 TOPORS MYCN ZFP3 PHF19 FOSL1 EBF3 CHEK1 SALL1 ZNF684 ATOH8 SGF29 ENY2 ZNF551 RNF25 H1-4 CPHXL TIMELESS CENPF E2F2 HOXB4 ZNF461 SAFB2 ZNF174 ZNF774 PTTG1 DEPDC1 CHD1 TFB1M ZSCAN31 ZXDB CCNE1 ANP32E EZH2 MYOCD IRX5 ZNF586 ZNF599 HIC2 ZNF649 SOX8 CDKN1C KDM3B LEUTX TGFB1 CDK1 PLK1 TAF4B LANCL2 HEYL LBH ZSCAN4 CENPU ZNF486 MYEF2 HOXA11 ZNF705A ZNF433 CHCHD3 NOTCH3 CENPA ZNF548 ZNF416 BRCA1 E2F1 ZSCAN5C GLI2 ZNF92 ZNF813 ARGFX BIRC5 GPS2 CDK2 DUXB TAF1A ZSCAN2 TOX CREBRF ETS2 BCL9L OSR2 ZNF888 BLM TAF5 ZNF222 FOXC1 TRIM11 ZNF658 ZNF829 YEATS4 SALL2 CNOT7 ZNF274 DUXA MED30 SMARCD2 ZNF256 ZNF132 ABT1

Column: pgen.1008754.s024.xlsx-Sheet1-Unnamed_3
Genes (234): ZNF565 TRIM11 LEUTX ZSCAN4 ZNF534 ZFP82 DEK ENY2 RBAK ZNF20 ZKSCAN2 TCF3 ZNF705A MYOD1 ZNF544 TAF4B BLM TAF1A CSRP3 ITGB3BP OSR2 RNF25 MED30 ZNF461 ZNF169 RUVBL2 TPRX1 CHEK1 ZSCAN31 ZNF92 BIRC5 EBF3 CENPA ZNF223 ZNF549 ZNF222 HOXB4 MYCBP ZNF879 ZNF829 ZNF296 HOXC13 MYEF2 ZNF132 ZNF70 ILF2 PITX3 ZNF586 ZNF813 KLF3 THAP8 CDK2 ZNF286A ZNF225 BCL9L ZNF776 ZNF718 CDK1 ARGFX ZNF256 TAF5 ZNF639 MYBL2 FOSL1 ZNF599 ZNF548 CPHXL ZSCAN5B ZNF174 PURB PDLIM1 ZBTB6 ZBTB10 ANP32E ZNF888 HMGB2 LANCL2 CTH ZNF793 TRIP13 TIMELESS RLF ZNF678 ZNF630 GPS2 ZNF280B ZNF684 KLF17 NSD2 ZBED1 GMNN ZNF442 LBH CCNE1 DEPDC1 IRX5 H1-4 ZNF227 TCF19 SUMO1 EN2 ZNF367 EID3 TAF9B RNF111 E2F1 TOX KMT2D ZNF649 CHCHD3 VGLL2 CASK CTNNBIP1 ZNF416 ZNF486 EZH2 CBX5 CPHXL2 ZSCAN5C PAX9 SATB2 LIN54 SP100 ZNF559 DUXA CENPF YEATS4 ZNF433 ZNF274 CREBRF AURKB SAFB2 MECOM ATOH8 ZNF350 ZNF77 THAP1 E2F2 USF1 BRIP1 FOXM1 PLK1 CTDP1 MNAT1 RAD21 TFDP2 MAD2L2 PHF19 ZNF551 CHD1 ZNF34 ZKSCAN4 FOXC1 ZNF35 ZNF101 ZNF880 KDM3B HOXA11 BRCA1 WDTC1 ATAD2 KDM4D GTF2B MED26 RARB CNOT7 TRAF6 ZNF596 BEND3 SALL1 MED29 SMARCD2 NOTCH3 SFRP4 ZFP64 CENPU EAF1 ZNF439 NKX3-2 ZBTB2 HEYL DUXB PNRC2 SGF29 PATZ1 TCF12 PRDM16 ZFP3 ZNF852 ZSCAN2 TFB1M MED21 ZSCAN12 TOPORS HOXA7 SOX8 MYCN MYOCD MAK ZXDB TGFB1 ZNF844 NHLH1 ZNF689 CDKN1C CCNA1 ZNF705G ZNF8 ZNF658 HIC2 BNC1 ETS2 ZNF875 GLI2 ZBTB18 POLR3F TFAP2C H2AZ1 HMGXB4 PTTG1 MBD3L2 CCNA2 PBX3 ABT1 SALL2 ZNF555 ZNF774 ZNF177 HMGB3 ZNF730 RBL1 MED27 ZNF280A TADA1
